Paper: PMC9367442
Gene lists read by software from the paper's tables and supplementary files (Rummagene). Names were converted to human gene symbols, whatever the organism studied; row order is not kept.

Column: cells-11-02302.nxml--Gene
Caption: genes (PON1, ADH4, SQSTM1, HSP90AA1, and STMN1) was constructed by multivariate Cox regression analysis (**Table 1**)  Multivariate Cox proportional hazards regression model including the key members of the DRGPI for overall survival in patients with HCCLowerPON1ADH4SQSTM1HSP90AA1STMN1
Genes (5): ADH4, HSP90AA1, PON1, SQSTM1, STMN1
